Source: Rummagene, which extracts columns of genes from supplementary tables. Genes are given as human symbols even where the study used another organism, and not in the table's order.

Genes (5): FASN, GAPDH, SCD, SIRT1, SREBF1
Column: etm-24-01-11390.nxml--Primer
Caption: Secondly, the authors have subsequently realized that certain of the primer sequences featured in **Table I**  Sequences of primers used for reverse transcription-quantitative PCRSIRT1miR-506-3pSREBP1FASNSCD1ACC1U6GAPDH

Paper: PMC9204596
